Source: Rummagene, which extracts columns of genes from supplementary tables. Genes are given as human symbols even where the study used another organism, and not in the table's order.

Genes (32): AEBP1, CDON, CGREF1, CHRDL2, CLSTN1, CNMD, COL2A1, COL9A2, COL9A3, CTHRC1, ECRG4, EDIL3, EGFR, EIF5B, ELN, GOLM1, GREM1, IGF2, IGFBP4, IGFBP7, LOX, LTBP3, MIA, NUDC, PROS1, PSMA6, SCG5, SERPINA1, SPOCK1, SPON1, SULF2, SUSD5
Column: main.nxml--I_n_32; mmc4.xlsx-Sheet1-Unnamed_1
Caption: ↓Inj + Cyt. These three patterns were used to designate the grouping categories in **Table 1**  188 proteins grouped by response profile and proteins with consistent Dex effect. 188 selected proteins were categorized into subgroups (I-III) based on their shared release profiles under different treatment conditions. Those proteins with the same Dex effect in every treatment condition (D, CD, or ICD) are also listed. Proteins increased by Dex treatment are bolded, those decreased by Dex have no formatting, and proteins with no change with Dex are italicizedAGTCTGFSERPINA1SPOCK1NUCB1RPL36A

Genes (32): ACTA2, ACTB, ACTN4, AGT, ARCN1, ARHGDIA, BLVRB, CALM1, CAPN2, CFL1, CNPY4, COPE, CTSB, DBI, DSTN, EFEMP1, FLNB, FSCN1, GAPDH, GSTM2, GSTP1, HBA1, HNRNPA1, HNRNPA2B1, HNRNPD, HSP90AA1, HSP90AB1, HSP90B1, HSPA8, LASP1, MAP4, NUCLEOLIN
Column: main.nxml--II_n_64; mmc4.xlsx-Sheet1-Unnamed_3

Genes (30): PCBP1, PCMT1, PFN1, PGAM1, PGD, PGK1, PGM1, PHGDH, PKM, PPIA, PRDX2, PRDX5, PRDX6, PSMB5, PSMB6, RAN, RPL10A, RPL12, RPLP0, RPLP2, RPS21, RPSA, RRBP1, ST13, TARS1, TPM3, TPT1, TXNDC5, VIM, YBX1
Column: main.nxml--III_n_92; mmc4.xlsx-Sheet1-Unnamed_5

Genes (45): ADAMTSL4, ALYREF, ANXA2, ANXA8, APOD, ATP5F1A, BMP1, C1R, C1S, C3, CAPG, CCDC80, CCL5, CD14, CD44, CDA, CFB, CHI3L1, CSF1, DKK3, EEF1G, FBN2, GDF6, HAPLN3, HP, IGFBP5, INHBA, LGALS1, LTBP1, MMP1, MMP13, MMP3, MMP9, OAT, OLFML2B, PLEC, S100A2, SAA1, SEMA3C, SERPING1, TGFB2, THBS2, TNFRSF6B, VASN, VCAM1
Column: main.nxml--DEX_n_6; mmc4.xlsx-Sheet1-Unnamed_7

Genes (42): CKAP4, COL6A1, COL6A2, ECM1, EEF1A1, EEF1D, EFNA1, FN1, H1-3, H2AC14, H2AC6, H2AZ1, H2BC18, H3-7, H4C4, HMGB1, HMGN3, HNRNPA3, HSPE1, IGFBP3, LCN2, LGALS3, LMNA, LMNB1, LMNB2, LTBP2, LUM, MYL6, OLFML3, ORM1, PRELP, RBMX, S100A4, SDC4, SERPINC1, SERPINE1, SERPINH1, SOD2, TMA7, TNC, TNFRSF11B, TTR
Column: main.nxml--Unnamed_4; mmc4.xlsx-Sheet1-Unnamed_9

Genes (6): AGT, CCN2, NUCB1, RPL36A, SERPINA1, SPOCK1
Column: main.nxml--Unnamed_5; mmc4.xlsx-Sheet1-Unnamed_11

Genes (436): ABI3BP, ACAN, ACTA2, ACTB, ACTN4, ADAMTSL4, ADM, AEBP1, AGT, AHCY, AHNAK, AK1, AKR1A1, ALDH9A1, ALDOA, ALDOC, ALYREF, ANGPTL1, ANP32A, ANXA1, ANXA2, ANXA8, APOD, APOE, APP, ARCN1, ARHGDIA, ATP5F1A, B2M, B4GALT4, BGN, BLVRB, BMP1, C1QA, C1QB, C1QC, C1QTNF3, C1R, C1S, C3, C4A, C9, CALM1, CALR, CALU, CAPG, CAPN2, CCDC80, CCL16, CCL5, CCN1, CCN2, CD109, CD14, CD44, CD9, CDA, CDON, CFB, CFI, CFL1, CFP, CGREF1, CHAD, CHADL, CHI3L1, CHRDL2, CHST11, CILP2, CKAP4, CLEC11A, CLEC3A, CLEC3B, CLIC4, CLSTN1, CLTA, CLU, CNMD, CNPY2, CNPY4, COL11A1, COL11A2, COL12A1, COL14A1, COL15A1, COL16A1, COL18A1, COL1A1, COL1A2, COL2A1, COL3A1, COL5A1, COL6A1, COL6A2, COL6A3, COL9A1, COL9A2, COL9A3, COMP, COPE, CPXM1, CRISPLD1, CSF1, CSPG4, CTHRC1, CTSB, CTSV, CYTL1, DAG1, DBI, DCN, DDAH1, DDX39B, DKK3, DPYSL2, DSTN, ECM1, ECRG4, EDIL3, EEF1A1, EEF1D, EEF1G, EEF2, EFEMP1, EFEMP2, EFNA1, EGFR, EIF4A2, EIF4B, EIF5A, EIF5B, ELN, EMILIN1, ENO1, ENPP2, EPYC, ERP29, ERP44, EZR, FABP5, FAM114A1, FBLN1, FBLN7, FBN1, FBN2, FKBP10, FKBP4, FLNB, FMOD, FN1, FRZB, FSCN1, FSTL1, FUBP1, FXYD6, GALNT2, GANAB, GAPDH, GAS6, GDF6, GDI1, GDI2, GLG1, GOLIM4, GOLM1, GPC1, GPI, GREM1, GRN, GSN, GSTM2, GSTP1, H1-3, H2AC14, H2AC6, H2AZ1, H2BC18, H3-7, H4C4, HAPLN1, HAPLN3, HBA1, HDGF, HMGB1, HMGN1, HMGN3, HNRNPA1, HNRNPA2B1, HNRNPA3, HNRNPD, HNRNPK, HP, HSP90AA1, HSP90AB1, HSP90B1, HSPA1B, HSPA5, HSPA8, HSPE1, HTRA1, IDH1, IGF2, IGFBP3, IGFBP4, IGFBP5, IGFBP6, IGFBP7, INHBA, ITM2B, KRT1, KRT10, KRT14, KRT18, KRT5, LAMA4, LAMC1, LANCL1, LAP3, LASP1, LCN2, LDHA, LDHB, LECT2, LGALS1, LGALS3, LGMN, LMNA, LMNB1, LMNB2, LOX, LOXL2, LOXL3, LTBP1, LTBP2, LTBP3, LTBP4, LTF, LUM, MAN1A1, MAP4, MATN1, MATN2, MATN3, MATN4, MDH1, ME1, MELTF, MFAP2, MFGE8, MGP, MIA, MIF, MMP1, MMP13, MMP14, MMP2, MMP3, MMP9, MSN, MYL6, NAGA, NID2, NMB, NME2, NPC2, NPTX2, NT5E, NUCB1, NUCB2, NUCKS1, NUCLEOLIN, NUDC, OAT, OGN, OLFML2B, OLFML3, ORM1, P4HA1, P4HA2, P4HB, PAM, PARK7, PCBP1, PCMT1, PCOLCE, PDGFRL, PDIA3, PDIA4, PDIA6, PEBP1, PFN1, PGAM1, PGD, PGK1, PGLYRP1, PGM1, PGM3, PHGDH, PKM, PLAUR, PLCD1, PLEC, PLOD1, PLOD2, PLOD3, PLXDC2, PPIA, PPIB, PRDX1, PRDX2, PRDX4, PRDX5, PRDX6, PRELP, PRG4, PRKCSH, PROS1, PSMA3, PSMA6, PSMB5, PSMB6, PTGDS, PTMA, PTMS, PTX3, PXYLP1, PYGL, QSOX1, RAN, RARRES2, RBMX, RBP4, RCN1, RCN3, RNASE4, RPL10A, RPL12, RPL36A, RPLP0, RPLP2, RPS12, RPS18, RPS19, RPS21, RPS27A, RPS28, RPSA, RRBP1, RUSC1, S100A2, S100A4, SAA1, SCG5, SCIN, SCRG1, SCUBE2, SCUBE3, SDC4, SEMA3B, SEMA3C, SERBP1, SERPINA1, SERPINB1, SERPINC1, SERPINE1, SERPINE2, SERPING1, SERPINH1, SET, SF3B1, SF3B2, SFPQ, SH3BGRL3, SMOC1, SMOC2, SOD1, SOD2, SOD3, SORT1, SPARC, SPOCK1, SPON1, SPP1, SRPX2, SRSF1, SRSF2, ST13, STC2, SULF2, SUMO2, SUSD5, TALDO1, TARS1, TBCA, TF, TGFB2, THBS1, THBS2, THBS4, TIMP1, TIMP2, TKT, TMA7, TNC, TNFRSF11B, TNFRSF12A, TNFRSF6B, TPI1, TPM3, TPT1, TTR, TUBB4B, TWSG1, TXN, TXNDC5, UBA1, UBE2N, UCHL1, UGP2, VASN, VCAM1, VCAN, VEGFA, VEZF1, VIM, VIT, WDR1, XYLT1, YBX1, YWHAB, YWHAE, YWHAG, YWHAH, YWHAQ, YWHAZ, ZXDC
Column: mmc1.xlsx-n_456-Gene_Name; mmc1.xlsx-n_456_imputed-Gene_Name
Caption: Supplemental File 1Quantitative data from 456 filtered proteins present in all three animals and with artefacts from culture removed. Accession number, assigned protein and gene name, unique peptides identified, Sequest HT peptide scores, and abundance data. Samples are identified by treatment condition, day of culture (4, 8, 12, 16, 20), and biological replicate (b1, 2, 3). ctrl = control, inj = mechanical injury, cyt = cytokine treatment, DEX = Dex treatment

Paper: PMC8315049
